Paper: PMC10756102
Gene lists read by software from the paper's tables and supplementary files (Rummagene). Names were converted to human gene symbols, whatever the organism studied; row order is not kept.

Column: aging-15-205258-s002.xlsx-Sheet_1-Supplementary_Table_1_GRGs_expression_profile_of_PC_in_TCGA
Caption: Cancer Genome Atlas (TCGA)-pancreatic cancer cohort based on the mRNA expression profile in TCGA (**Supplementary Table 1**)
Genes (635): NCF1, COPB1, MUC17, FCSK, ADAMTS9, ASGR1, KRTCAP2, TMEM165, ENGASE, SEC24D, MUC15, SEC23A, ERP29, MPDU1, B3GNT4, RFT1, GALNT2, ALG3, UGGT1, GALE, ATP6V0A2, GOSR1, LMAN1, SRPRA, ADAMTS6, CAPZA3, TUBA1A, TRAK1, GNRH1, GAL3ST1, ALG2, ADAMTSL4, ST8SIA6, PLCB4, FTCD, CFP, RNF5, DAG1, ADAMTS13, B3GLCT, APOB, GALNT17, GLB1, TRAK2, SEC23IP, DPY19L1, SLC39A8, ADAMTS18, SCGB1A1, TUBA3E, GALNT10, SLC35A1, TUBA4A, TRAPPC6B, TRAPPC4, MGAT1, TUBB8, KCNJ2, PGRMC1, MAN2B1, POFUT2, TRAPPC1, GALNT16, GCC1, MUC5B, TUBB4B, NSF, RNF139, RPL10, UBA1, AGRN, TH, UBC, GALNT13, UGGT2, ADAMTS4, ALG11, POFUT1, RYR2, ADAMTSL3, MGAT2, MT3, SERPINA1, HYOU1, SPTB, HGFAC, F8, COL7A1, SEC24C, A4GNT, TMED3, CHP1, SRP9, COPG1, SYNE3, B3GALT1, RPS21, COPZ1, GALNT11, GPC1, POGLUT1, THBS2, MUC4, RNF185, EDEM3, ALG1, SEC24B, MUCL1, TTYH1, CTSZ, ARFGAP2, B4GALT2, SPON1, TUBB4A, SFTPD, CALR, B3GALNT2, NAPA, GOSR2, EPHA5, MGAT4C, ALG8, TET2, S100A12, BET1, SEMA5A, DPM1, SLMAP, PSEN1, MUC2, CAD, NPL, CD59, B3GNT2, SLC35H1, TMEM115, ST6GALNAC1, DYNLL2, THSD1, RNF103, ALG5, TRAPPC6A, MUC13, ST8SIA5, TMTC4, LUM, HM13, SDC4, DPY19L3, CHST10, MUC1, TRAPPC2, TET3, PPP6C, B4GALT1, NAPB, P2RX3, DYNLL1, B4GAT1, GCNT4, INS, B3GNT7, GALNT9, RPL27, ST6GAL2, AMDHD2, COG7, ALG12, TFG, PPP6R3, GALNT12, LMAN1L, FUT7, B4GALT5, COG6, NAGK, SAA1, COG5, ALG14, NEU1, ADAMTS17, B3GAT3, PTGDS, PLOD1, MUC7, SEC31A, ADAMTS5, HSD3B1, SEC63, EOGT, MPI, RPS23, NEU3, ARF5, SEL1L, ST3GAL3, THBS1, MIA3, ST6GALNAC5, SDC3, ADAMTS10, ACTR10, GCNT3, SEMA5B, GALNT15, HSPA5, PI4KB, STT3A, HCRT, GALNT3, STT3B, ADAMTS7, LGALS3, SDF2L1, BGLAP, TRAPPC3, GNPNAT1, THSD7B, LARGE2, OGN, FKTN, SEC13, MAN2C1, RYR3, LMAN2, ANKRD28, TMED10, SVIP, B4GALT7, STX17, S100B, RPS26, SEC61G, MANEA, RPL6, NANP, MUC19, ADAMTS16, MGAT5, ADAMTS1, GFPT1, ARFGEF1, B3GALT6, GPC2, DCN, ST8SIA4, RPN1, DCTN3, POGLUT3, OS9, DPM3, COPB2, DPM2, GNE, NAPG, MUC20, TBC1D20, SRI, TUBB2B, DCTN5, C1GALT1, CHST8, DPY19L2, RYR1, OGA, TMCC1, ST3GAL6, MAN1A2, PRELP, NEU2, USO1, SUCO, GALNTL6, AGER, ACER2, GCNT1, SLC35C1, DYNC1LI1, FUOM, SLC26A2, UAP1, ANK2, CNIH1, SLC7A11, COG1, GANAB, RANGRF, FPGT, GALNT6, GOLGB1, SLC51B, GALNT1, ST3GAL2, POMT2, TUBB1, SEC22C, TMEM59, DERL3, DAD1, GMPPB, DOLPP1, SCFD1, GABARAP, CMAS, TUBB8B, GALNT8, ST8SIA2, SFTPA2, VCAN, RXYLT1, FUT8, UBA52, VCP, ADAMTS15, SEC61B, ALG9, SRPRB, ST6GALNAC4, TUBA1B, SEC22A, GPC5, PLOD2, CSNK1D, EXT2, ABCA2, CRPPA, NUS1, NOTCH3, ST3GAL4, ALG13, LHB, CCDC47, FUT3, RPS28, GALNT7, CNIH2, B3GNT6, B3GNT8, LIN28A, MUC3A, POMGNT1, GALNT4, ST8SIA3, CTSA, TMTC3, THSD4, OGT, BET1L, PDIA3, NOTCH1, UMOD, NGLY1, YKT6, PGM3, SYVN1, ACAN, ADAMTS14, SEC61A1, MTTP, F5, GMDS, CSPG5, COPZ2, RPS27A, GPC4, NUCB1, GPC6, GFUS, GMPPA, DERL2, EXT1, AMFR, ST3GAL5, TUBA4B, SEC16A, PGM1, ATP6AP2, TUSC3, SEC24A, MUC6, SEC22B, ALG10, MUC16, ST8SIA1, VMA12, LRAT, PCSK9, EDN1, SGMS1, GOLGA2, CHST6, SBSPON, DPAGT1, TRAPPC10, MAGT1, CAPZA2, C1GALT1C1, HSD3B2, HEXB, ARF1, RPN2, GALNT18, ARSB, ZC3H12A, BCAN, TRAPPC5, UBB, ACTR1A, B3GALT2, FMOD, ST6GALNAC6, MARCHF6, SPPL3, COPA, TRAPPC9, TMED9, YIPF6, MVD, CHST3, ALG10B, CAPZB, DCTN4, NUDT14, OST4, KERA, MUC12, TMED7, IL15, MAPK3, SPTBN4, GALNT5, DCTN6, B4GALT4, ADAMTS12, BGN, CAPZA1, RPL18, ST6GALNAC3, PMM1, SPTBN2, GALK1, SEC16B, ST6GALNAC2, TUBA1C, HMGB1, GORASP1, RAB1B, SEC61A2, GRIA1, MCFD2, SEC62, ADAMTS19, ARFGAP1, GFPT2, TP63, NCAN, GXYLT2, RAMP1, SLC35A2, GCNT7, ST3GAL1, SFTPA1, MAN1C1, MUC21, ADAMTSL2, SAR1B, ENTPD5, RPL4, F12, ADAMTS2, B4GALNT2, SDC1, SPTA1, SPTAN1, CANX, MGAT4A, ARF4, DHDDS, MLEC, SPTBN5, GPC3, DCTN1, DPY19L4, HEXA, B4GALT3, MGAT4B, LARGE1, SSR4, THSD7A, TMTC1, COG8, TGFA, DERL1, DDOST, RENBP, TET1, YIPF2, DCTN2, DYNC1LI2, PREB, MAN2A1, GBF1, MAN1A1, ANK3, APP, KDELR2, VMA22, MAN1B1, KDELR1, B4GALT6, TRIM13, RAB14, PAPSS2, DYNC1I1, MACO1, CKAP4, HSPG2, GALT, POMGNT2, FUCA1, COG3, SPON2, LMAN2L, RAB1A, UBE2J1, FOLR1, CHSY1, UBXN1, C1GALT1C1L, ALG6, CNIH3, NANS, MGAT3, POMK, LRPAP1, LFNG, COG4, TUBA3C, TUBB2A, PRDX4, CASQ1, CA4, PKM, XXYLT1, YIPF1, HID1, FUT9, ANK1, TUBA3D, TUBAL3, FUT6, GALNT14, MAN2A2, GXYLT1, MAPK1, TUBB6, TMED2, MYO1D, TRAPPC2L, RPS29, MGAT5B, TMTC2, ARL6IP1, GALNTL5, SLC17A5, B3GNT3, CDKAL1, ARF3, SPTBN1, ASPNAT, DOLK, STX5, CSPG4, MYOC, FUT5, B3GNT5, FKRP, SDC2, ARFGAP3, MGAT4D, NEU4, FUT4, B3GNT9, PPP6R1, NOTCH4, RP9, ADAMTS8, TUBA8, OMD, CGA, ARCN1, GBA2, SRD5A3, MOGS, PSMC1, ATP6V1E1, QTGAL, OSTC, POMT1, TMEM97, RAD23B, COPE, ATP6V1A, PLOD3, COPG2, COG2, TMEM258, KDELR3, ADAMTSL5, ASGR2, DNAJC3, MIA2, PRKCSH, DYNC1H1, CHST14, TUBB3, DYNC1I2, NOTCH2, STAU1, EDEM1, MUC5AC, ADAMTSL1, CYBB, CTSC, EDEM2, HTR5A, CHST4, ADAMTS3, PMM2, POGLUT2, CD55, VEGFB, ADAMTS20, ST6GAL1, AREG

Column: aging-15-205258-s003.xlsx-Sheet1-Supplementary_Table_2_GRGs_expression_profile_of_PC_in_GSE16515; aging-15-205258-s004.xlsx-Sheet1-Supplementary_Table_3_GRGs_expression_profile_of_PC_in_GSE15471
Caption: expression between pancreatic cancer and adjacent tissues using the Gene Expression Omnibus (GEO) database (**Supplementary Tables 2**)
Genes (615): CCDC47, ST6GAL2, LUM, GMDS, KDELR1, B3GAT3, SEC24D, ACTR10, PI4KB, ST6GALNAC1, SEC31A, FUT6, MUC13, TH, NUDT14, PSMC1, TRAPPC2, MGAT5, ADAMTS8, GALNT7, RYR1, THSD7A, GBF1, HSPG2, LMAN2, COG2, EDN1, APOB, SDC4, CTSA, ADAMTS18, RYR2, RPL4, ADAMTS20, ZC3H12A, ALG12, HID1, S100B, AGRN, MPI, ERP29, DPY19L1, ST3GAL1, CD55, LMAN2L, DYNLL1, HEXA, ST6GALNAC3, SLC26A2, ALG13, CAPZB, ATP6V1A, ST8SIA2, B3GNT7, STT3B, FKTN, ASPNAT, LMAN1L, MUC4, MUC15, GALNT1, DYNC1LI2, B3GNT3, PLOD1, TMEM97, ST3GAL2, TUBB1, TUBB4B, CHST3, ARCN1, ARL6IP1, STX5, GALNT5, MUC20, MGAT4B, LRPAP1, TUBA4B, DPY19L2, SLC35H1, LMAN1, TRAPPC9, GNRH1, ST6GALNAC6, FMOD, ARF5, MGAT5B, GALNT4, GPC4, CSPG4, RENBP, COG5, GALNT14, MUC19, SDF2L1, ARFGAP2, B3GLCT, RPS28, SCGB1A1, NCF1, RPL10, TUBB2B, MGAT4A, HSD3B1, NAPB, ADAMTS6, TRAK2, MUC5B, NUCB1, YIPF6, COPB2, SFTPD, BGN, GALE, MLEC, SLC7A11, SEC22B, ADAMTS19, TMED2, SERPINA1, TBC1D20, SEC61G, GFPT1, TUBA3C, B3GNT4, RPL6, TRAPPC10, GCNT3, COPB1, NEU2, AGER, GALNT2, GANAB, NOTCH1, ALG3, AREG, SRD5A3, TUBAL3, SEC24C, NEU3, FOLR1, XXYLT1, MUC17, ST6GAL1, MOGS, THBS2, HM13, NOTCH2, KDELR3, TRIM13, PMM1, DYNC1LI1, TUBB2A, KERA, COPE, USO1, B3GALNT2, TMED3, LHB, MGAT4D, PGM1, TMCC1, LFNG, VCAN, ADAMTS15, RAB14, SRPRB, GPC1, ANKRD28, GOLGA2, APP, UAP1, HMGB1, ADAMTS5, FUOM, COG6, GCNT4, CSPG5, UBC, GOSR2, PPP6C, FUT5, UBXN1, COG3, B3GNT5, DOLPP1, CHST4, GOSR1, GORASP1, ST3GAL6, ST6GALNAC5, MT3, TUBA1C, TRAPPC1, TUBB4A, GRIA1, TUBB3, RNF103, POGLUT1, CKAP4, NGLY1, THSD7B, ALG6, ADAMTS17, POMGNT1, OMD, POMT1, RPS27A, GAL3ST1, GALNT8, SDC1, MIA2, GALNT17, MUC1, B3GNT8, HYOU1, C1GALT1, CTSC, ADAMTS2, RPL27, TMTC1, PMM2, LGALS3, ATP6AP2, CA4, ALG10, LARGE1, CAPZA1, GCC1, GALNTL6, TTYH1, STT3A, ST3GAL4, NPL, DDOST, SLC35A2, FUT4, SLC35C1, B4GAT1, GABARAP, KCNJ2, COG7, DCTN3, SEC23A, ST6GALNAC2, ADAMTS13, DYNC1I1, CAD, ANK1, HTR5A, B3GNT6, POFUT2, MAN1A1, ALG14, MUC6, TET2, CMAS, STAU1, LIN28A, POMT2, SEC23IP, COPG2, PLCB4, OST4, A4GNT, MUC7, MIA3, B4GALT7, PGRMC1, ALG8, SEL1L, GMPPA, POGLUT3, MGAT4C, ST8SIA5, DYNC1H1, DNAJC3, CANX, S100A12, FPGT, COPG1, B4GALT5, B3GALT2, C1GALT1C1, ACAN, DPY19L4, SEC24B, BET1, SEC13, TMED10, MGAT1, CSNK1D, ADAMTS3, UBA1, SEMA5A, TRAPPC3, ADAMTS1, DCTN5, MVD, ADAMTS10, ADAMTS14, SVIP, AMFR, TUBA4A, DPY19L3, SPON1, PRELP, GALNT15, MGAT2, ANK2, B4GALT6, CHP1, DPM2, CAPZA3, RPS29, DPM1, ADAMTSL1, SEC62, ALG1, TUSC3, F8, CASQ1, C1GALT1C1L, MAN1B1, SPTBN4, OGA, GLB1, GCNT1, TMTC2, RNF139, TMEM258, VEGFB, HGFAC, BCAN, PPP6R3, STX17, PRDX4, ST3GAL3, ATP6V1E1, TRAPPC6A, TUBB6, GALK1, FUCA1, UMOD, MAN2B1, TUBA8, GPC5, TMTC3, DAD1, NANS, POFUT1, FUT7, GALNT6, TRAK1, ACTR1A, RYR3, PAPSS2, TMEM165, SEC16B, TUBA1B, DCTN2, ALG2, FTCD, MAGT1, RPL18, PCSK9, MAN2A2, GALNT13, VCP, SEC22C, SRPRA, B4GALT1, RPN1, DYNLL2, SUCO, TUBA1A, HSPA5, AMDHD2, ADAMTS7, HEXB, NUS1, GNPNAT1, RNF185, GXYLT1, RAD23B, CNIH2, RFT1, DCN, SPTA1, CFP, SPPL3, KDELR2, UGGT2, MYO1D, GPC6, LARGE2, SRP9, ST8SIA1, ATP6V0A2, ADAMTS4, PPP6R1, MGAT3, CNIH1, B4GALT4, B3GNT2, RAMP1, VMA12, EXT1, ST8SIA4, RP9, EDEM2, CHST8, SBSPON, CAPZA2, COG1, NOTCH4, GPC3, TMEM59, DERL2, MAPK3, CHSY1, GALNT9, FCSK, TET3, B3GALT1, CHST6, NAPG, SDC2, DCTN1, TET1, OGT, CTSZ, YIPF1, HSD3B2, COL7A1, THSD4, FUT8, SEC22A, ARSB, SLC35A1, BET1L, GALT, MTTP, TGFA, COG8, MANEA, SCFD1, B4GALT3, EPHA5, SRI, GXYLT2, NCAN, CHST10, MAPK1, ARF1, SEC61A1, FKRP, MACO1, MUC16, MUC5AC, ASGR1, SEC61A2, MCFD2, YIPF2, PREB, TRAPPC2L, QTGAL, RPN2, NOTCH3, SEC61B, TMED9, ARF4, EDEM1, NEU4, DYNC1I2, DPM3, MUC3A, OS9, TFG, GBA2, POMK, ARFGAP1, COPA, ARF3, ADAMTS12, MUCL1, GMPPB, MAN1A2, FUT3, ADAMTS16, SEC24A, ENTPD5, B3GNT9, YKT6, SAR1B, P2RX3, MAN1C1, ANK3, SPON2, MYOC, RXYLT1, MUC2, SDC3, SEC16A, UBE2J1, POGLUT2, SLC39A8, SLC17A5, ALG9, PDIA3, DCTN6, ADAMTS9, GALNTL5, SPTBN2, SLMAP, GOLGB1, GALNT11, NEU1, B4GALT2, RANGRF, UBA52, B3GALT6, FUT9, TRAPPC5, SPTBN1, POMGNT2, ST3GAL5, GCNT7, ABCA2, MAN2A1, DERL1, RAB1B, SPTAN1, GPC2, SPTB, GALNT3, RPS21, TP63, TMTC4, DPAGT1, PSEN1, ALG5, COPZ2, RNF5, GALNT18, ADAMTSL4, F12, TRAPPC6B, ALG11, SSR4, ARFGAP3, MUC12, PKM, B4GALNT2, NSF, SLC51B, THBS1, MAN2C1, COG4, ASGR2, GALNT12, GALNT10, VMA22, ENGASE, TRAPPC4, MPDU1, ST8SIA3, CALR, CHST14, CDKAL1, ST6GALNAC4, PGM3, KRTCAP2, DAG1, SEMA5B, OGN, NAGK, SPTBN5, EOGT, EXT2, UBB, ARFGEF1, PTGDS, SYNE3, CD59, HCRT, NAPA, DOLK, UGGT1, ADAMTSL5, DCTN4, OSTC, PLOD2, GNE, SEC63, SGMS1, GFPT2, COPZ1, CYBB, IL15, INS, ADAMTSL2, NANP, CGA, EDEM3, RPS23, RAB1A, ADAMTSL3, CNIH3, F5, PRKCSH, PLOD3, DHDDS, DERL3, GALNT16, TMEM115
